Gene lists read by software from the paper's tables and supplementary files (Rummagene). Names were converted to human gene symbols, whatever the organism studied; row order is not kept.

Genes (10): ATP5PF, F10, F11, F12, F2, F3, F5, F7, F8, F9
Column: ZIEE_14_2406852.nxml-Table_1-Unnamed_0

Paper: PMC11463013
